Gene lists read by software from the paper's tables and supplementary files (Rummagene). Names were converted to human gene symbols, whatever the organism studied; row order is not kept.

Genes (4): EXOSC10, EXOSC2, EXOSC8, EXOSC9
Column: IJPVM-13-116.nxml--item
Caption: item number 3, the omission of which would not change the value of alpha [**Table 1**]  Item analysis of PHQ-9p1p2p3p4p5p6p7p8p9

Paper: PMC9580551
